Source: Rummagene, which extracts columns of genes from supplementary tables. Genes are given as human symbols even where the study used another organism, and not in the table's order.

Genes (6): CAPN3, CRISPLD2, HMGCS2, PLAAT4, RARRES1, SPINK2
Column: 13062_2024_Article_459.nxml-Table_1-Gene

Paper: PMC10885466
